Gene lists read by software from the paper's tables and supplementary files (Rummagene). Names were converted to human gene symbols, whatever the organism studied; row order is not kept.

Genes (11): CXCR4, DNMT1, EMX1, FANCF, MYC, PPP1R12C, RNF2, RUNX1, STAT1, TGFB1, VEGFA
Column: 41586_2025_9537_MOESM3_ESM.xlsx-Supplementary_Table_2-Unnamed_1

Paper: PMC12571883
